Paper: PMC5291451 (part 1 of 3)
Gene lists read by software from the paper's tables and supplementary files (Rummagene). Names were converted to human gene symbols, whatever the organism studied; row order is not kept.

Column: pone.0170458.s011.xlsx-Sheet1-S5_Table_Distribution_of_transcripts_within_and_outside_the_LE_population_whose_protein_products_purportedly_interact_with_bona_fide_mitochondrial_proteins; pone.0170458.s012.xlsx-Sheet1-S6_Table_Classification_of_proteins_derived_from_LE_transcripts_based_on_how_many_bona_fide_mitochondrial_proteins_they_purportedly_interact_with
Caption: of the 5,616 MC- proteins in the LE population (FET P<0.001) (Fig 1G and **S5 Table**)  Distribution of transcripts within and outside the LE population whose protein products purportedly interact with bona fide mitochondrial proteins.(XLSX)  Click here for additional data file
Genes (1728): A1CF, AADAC, AAMDC, AARS1, AASDHPPT, ABCA2, ABCA5, ABCA6, ABCB4, ABCC2, ABCC3, ABCE1, ABCF1, ABCG5, ABHD6, ABRA, ACMSD, ACOT2, ACOX1, ACOX2, ACP1, ACP2, ACSL3, ACSM3, ACSS2, ACTA1, ACTC1, ACTL6A, ACTN2, ACY1, ACY3, ADAM9, ADCY1, ADCY2, ADGRB3, ADH1A, ADH1B, ADH1C, ADH5, ADH6, ADK, ADPRHL1, ADRM1, ADSS1, AFM, AGGF1, AGL, AGPAT2, AGT, AGTPBP1, AGTR1, AHCTF1, AHCY, AHSG, AIFM1, AIFM2, AIG1, AIMP2, AK1, AKAP6, AKR1A1, AKR1B1, AKR1C1, AKR1C2, AKR1C4, AKR1D1, AKR7A3, AKT1S1, AKT2, AKTIP, ALAD, ALB, ALDH8A1, ALDOA, ALDOB, ALDOC, ALG12, ALG8, ALPK2, ALPK3, ALS2, ALYREF, AMBP, AMIGO1, ANAPC11, ANG, ANGPTL3, ANKMY2, ANKRD2, ANKRD9, ANP32E, ANPEP, ANXA13, ANXA4, AOC2, AOX1, AP3S2, APBB1, APCS, APEH, APEX1, APOA2, APOA4, APOB, APOBEC2, APOC2, APOE, APOF, APOH, APOM, APRT, AQP4, AQP7, AQR, ARAF, ARFIP2, ARHGAP33, ARHGAP5, ARHGEF4, ARL1, ARL3, ARNT2, ARPC1B, ARSL, ART3, ASB10, ASB11, ASB14, ASB15, ASB2, ASB8, ASCC3, ASCL2, ASF1A, ASF1B, ASGR1, ASGR2, ASL, ASPH, ASPN, ASS1, ATAD2, ATF1, ATF5, ATG4A, ATP13A2, ATP1A2, ATP1B1, ATP23, ATP2A1, ATP2A2, ATP2B2, ATP6V0B, ATP6V1C1, ATP6V1D, ATR, ATRN, AURKA, AURKB, AVEN, AZGP1, B3GNT6, BAAT, BAG2, BAG3, BANF1, BCAP29, BCCIP, BCL6B, BCLAF1, BCO2, BDH1, BEST4, BHMT, BHMT2, BIRC2, BIRC5, BKGD, BNIP3, BOLA3, BOP1, BRCA1, BRIX1, BSCL2, BSG, BTBD1, BTD, BTNL2, BUB1, BUB1B, BUB3, BYSL, BZW2, C1GALT1C1, C2CD5, C4BPA, C8A, C8B, C8G, CAB39, CACNA1C, CACNA1D, CACNB1, CACYBP, CAD, CADPS2, CAMK2B, CAP2, CAPN7, CAPRIN1, CAPZA2, CARM1, CASP6, CASP8AP2, CASQ1, CASQ2, CAT, CAV3, CBS, CCDC86, CCNA2, CCNB1, CCNB2, CCNF, CCNG1, CCPG1, CCT2, CCT3, CCT4, CCT5, CCT6A, CCT8, CD2AP, CD302, CD320, CDC20, CDC25C, CDC37L1, CDC45, CDC5L, CDC6, CDC7, CDCA2, CDCA3, CDCA7, CDCA8, CDH13, CDH2, CDHR5, CDK1, CDK16, CDK2, CDK20, CDK4, CDK5, CDK7, CDKL5, CDT1, CEACAM1, CEBPB, CEBPG, CEBPZ, CENPA, CENPH, CENPM, CENPN, CENPQ, CENPU, CEP55, CEP63, CEP70, CERS2, CES2, CETN3, CFH, CFL1, CFL2, CGN, CGNL1, CHAF1B, CHCHD6, CHD1, CHEK1, CHGA, CHGB, CHORDC1, CHRNB1, CHST10, CHST6, CHTF18, CIAPIN1, CIDEB, CIPC, CKAP2, CKM, CKS1B, CLCN4, CLDN2, CLIC5, CLPTM1, CLTRN, CLU, CMTM8, CNOT9, COA3, COG6, COL18A1, COL19A1, COLEC11, COMMD10, COMMD8, COPRS, COPS2, COPS3, COPS4, COPS5, COPS7A, COPS8, COQ2, CORO1B, CORO6, CPAP, CPB2, CPE, CPEB3, CPN2, CPSF1, CPSF2, CPSF3, CRADD, CRBN, CREB1, CRHBP, CRNKL1, CRP, CRYAB, CRYBB3, CRYL1, CRYZ, CSE1L, CSNK1G3, CSRP3, CSTF1, CSTF2, CTH, CTNNA3, CTNNAL1, CTNND2, CTPS1, CUEDC1, CUEDC2, CUL1, CUL2, CUL4A, CUL5, CUTC, CWC27, CWF19L2, CYB5A, CYB5R1, CYP1A1, CYP2B6, CYP2C9, CYP2E1, CYP2J2, CYP39A1, CYP3A4, CYP3A5, CYP3A7, CYP4F12, CYP4F2, CYP4F3, CYP51A1, CYP8B1, DAG1, DAND5, DBF4, DBI, DCAF6, DCLK2, DCLRE1A, DCPS, DCTD, DCTPP1, DCXR, DDC, DDO, DDT, DDX1, DDX18, DDX19A, DDX20, DDX21, DDX25, DDX41, DDX46, DDX56, DECR2, DEFB1, DEFB118, DEK, DERA, DERL1, DES, DEXI, DGAT1, DGCR6L, DHCR24, DHCR7, DHPS, DHRS3, DHRS7, DHX36, DIO1, DIP2C, DIS3, DKC1, DKK3, DNAJA2, DNAJB4, DNAJB5, DNAJC10, DNAJC12, DNAJC13, DNAJC19, DNAJC21, DNAJC9, DNASE1L1, DNM1L, DNMT1, DNPEP, DNTTIP2, DOK5, DPAGT1, DPF3, DPH5, DPP8, DPY30, DPYS, DRG1, DSCC1, DTNA, DTYMK, DUS1L, DUS4L, DUSP3, DVL1, DYNLT3, E2F6, EBAG9, EBNA1BP2, EBP, EBPL, ECHDC1, ECHDC2, ECSIT, ECT2, EEF1A2, EEF1B2, EEF1E1, EFNA1, EFTUD2, EGLN1, EIF2A, EIF2B3, EIF2S1, EIF2S2, EIF3A, EIF3B, EIF3E, EIF3J, EIF3K, EIF4B, EIF4E, EIF4E2, EIF4EBP1, EIF5B, ELF3, ELMO3, ELOB, ELOC, ELOVL6, ELP4, EMC2, EMC8, EMG1, ENAM, ENO1, ENO3, ENOSF1, ENPEP, ENPP4, ENTPD5, EPDR1, EPHX1, EPHX2, EPM2A, EPM2AIP1, EPRS1, EPS8L2, ERAL1, ERBB3, ERCC5, ERH, ESRRG, ETNPPL, EXO1, EXOSC1, EXOSC2, EXOSC4, EXOSC5, EXOSC8, EZH2, F10, F11, F12, F13B, FABP1, FABP3, FADS2, FAF1, FAH, FAIM2, FAM162A, FAM50B, FANCI, FANCL, FARP1, FARSA, FASTKD1, FASTKD2, FBL, FBP1, FBXL2, FBXL3, FBXO21, FBXO22, FBXO40, FBXO44, FBXO5, FBXW5, FCN3, FEN1, FETUB, FGA, FGB, FGFR4, FGFRL1, FGG, FGL1, FHL1, FHOD3, FIGNL1, FILIP1, FKBP11, FKBP3, FKBP4, FLII, FLNC, FMN2, FMO3, FMO4, FMO5, FNDC4, FNDC5, FOXA3, FRG1, FTCD, FTSJ3, FUNDC1, FUT6, FXR1, FXYD1, FXYD2, FYCO1, FYTTD1, G3BP1, G6PC1, G6PC3, GABPA, GADD45G, GAL3ST1, GALE, GALK1, GALK2, GALM, GAMT, GAR1, GART, GAS2, GBA3, GBE1, GCGR, GCH1, GCHFR, GCSH, GEMIN4, GEMIN6, GET1, GET3, GFPT1, GGCT, GGCX, GGH, GGN, GGT5, GHR, GJB1, GLO1, GLRB, GLUD2, GMDS, GMNN, GMPPA, GMPS, GNL2, GNL3, GNMT, GNPAT, GNPNAT1, GOLGA4, GOLIM4, GOLT1A, GOSR2, GOT1, GP5, GPALPP1, GPC1, GPD1L, GPHN, GPI, GPR6, GPRASP2, GPRC5B, GPRC5C, GPT, GPX2, GPX3, GRB14, GRHPR, GRTP1, GRWD1, GSK3A, GSPT1, GSTA1, GSTA3, GSTA4, GSTM4, GSTO1, GSTT1, GSTZ1, GTF2A2, GTF2F2, GTF2H1, GTF2H4, GTF2H5, GTF2IRD1, GTF3A, GTF3C3, GTPBP4, GYG1, GYS1, GYS2, H2AX, HAAO, HABP2, HACD1, HACD3, HADH, HAMP, HAO1, HAT1, HAUS1, HAUS6, HAX1, HCFC1R1, HDAC11, HDHD3, HEATR3, HEBP2, HELLS, HEY2, HGD, HIGD1A, HINT3, HIRIP3, HJV, HMBS, HMGA1, HMMR, HNF1B, HNRNPAB, HOMER1, HOMER2, HOXA5, HOXB1, HPD, HPN, HPX, HRC, HRG, HSBP1, HSD17B12, HSD17B2, HSF1, HSF4, HSPA14, HSPA4, HSPA8, HSPA9, HSPB2, HSPB3, HSPB6, HSPB8, HTATSF1, HYAL1, IARS1, IBTK, ICE2, IFRD2, IFT22, IFT74, IGFBPL1, IL17RC, ILF2, IMP4, IMPA2, IMPDH2, INA, INHBE, INTS7, IP6K3, IPO13, IPO4, IPO5, IPO7, IQGAP2, IRAK1, IRF2BP1, IRGC, ISYNA1, ITGA7, ITGAV, ITGB1BP2, ITGB3BP, ITIH1, ITIH2, ITIH4, JAK2, KANK1, KAT2A, KAZALD1, KCNJ8, KCTD9, KDELR2, KEAP1, KHDRBS3, KHK, KIF11, KIF18A, KIF1C, KIF20A, KIF22, KIF23, KIF2C, KIFBP, KLF4, KLF9, KLHDC3, KLHDC9, KLHL21, KLHL41, KLHL7, KLKB1, KNG1, KPNA3, KPNA4, KPNB1, KRT18, KRT8, KRTAP3-1, LAGE3, LAMB2, LANCL1, LAPTM4B, LARGE1, LARP7, LARS1, LBP, LBR, LCAT, LDB3, LDLR, LDOC1, LECT2, LGR4, LIG1, LIN7B, LIN9, LIPC, LLGL2, LMAN1, LMNB1, LMNB2, LPCAT3, LRP5, LRRC2, LRRC20, LRRC59, LSM10, LSM2, LSM3, LSM4, LSM5, LSM7, LTBR, LYAR, LYPLA1, LYPLAL1, MACROD1, MAD2L1, MAGOHB, MAK16, MANEA, MAP1B, MAP1LC3A, MAP2K2, MAP3K7, MAP4K3, MAPK10, MAPK12, MAPK6, MAPK8IP1, MAPKAP1, MAPKAPK2, MAPKAPK3, MAPRE3, MAPT, MARVELD3, MAT1A, MAT2A, MBD3, MBD4, MBL2, MBNL1, MCM10, MCM2, MCM3, MCM4, MCM5, MCM6, MCM7, MCM8, MCRIP2, MECR, MELK, METAP1, METAP2, METTL1, METTL5, MGAT4B, MGAT5B, MGMT, MGST1, MGST2, MGST3, MICOS13, MIF, MITF, MKKS, MKNK2, MLEC, MLF1, MLF2, MLX, MLXIPL, MNAT1, MOCOS, MOCS1, MOCS2, MOSPD1, MPDZ, MPHOSPH10, MPHOSPH9, MRE11, MRTO4, MS4A10, MSH2, MSH3, MSH6, MSMO1, MSRB1, MST1, MSTO1, MT1A, MT1B, MT1E, MT1F, MT1G, MT1H, MT1X, MT3, MT4, MTAP, MTR, MTUS1, MYBBP1A, MYBPC1, MYH6, MYH7, MYH7B, MYL2, MYL3, MYNN, MYO18B, MYOM1, MYOM2, MYOM3, MYOT, MYOZ1, MYOZ2, MYPN, NAA11, NAA15, NAALADL2, NANOS1, NANS, NAP1L1, NAP1L2, NAP1L3, NAP1L5, NASP, NAT10, NAT2, NAT8, NBEA, NCAPD2, NCBP1, NCBP2, NCLN, NDC1, NDRG2, NDRG4, NDUFA12, NDUFA13, NDUFB1, NEB, NEK4, NEMF, NEXN, NFASC, NFE2L1, NFIC, NFU1, NHP2, NIFK, NIP7, NIT2, NKIRAS1, NLE1, NLRX1, NMD3, NME5, NMNAT1, NMRAL1, NMRK2, NNMT, NOA1, NOAZFP, NOB1, NOC4L, NOL11, NOL3, NOL4, NOL8, NOL9, NOLC1, NOP10, NOP16, NOP2, NOP56, NOVA2, NPAS3, NPC1L1, NPM1, NPM3, NQO2, NR0B2, NR1H4, NR1I2, NR1I3, NR2F6, NRAP, NSDHL, NSUN2, NSUN5, NT5DC1, NUCLEOLIN, NUDC, NUDCD1, NUDCD2, NUDT1, NUDT12, NUDT15, NUDT3, NUDT6, NUFIP1, NUP107, NUP133, NUP155, NUP37, NUP43, NUP50, NUP54, NUP62, NUP85, NUP93, NUSAP1, NUTF2, OBSCN, OFD1, OLA1, ONECUT1, OPLAH, OPTN, OR10H5, OR1C1, OR5B21, OR8A1, ORC1, ORC2, ORC3, ORC4, ORC5, ORC6, ORM1, OSBPL11, OSBPL1A, OSBPL9, OSGEP, OXT, P4HB, PA2G4, PABPC4, PACSIN3, PADI2, PAH, PAICS, PAIP1, PAK1IP1, PALMD, PAM, PANK1, PANK4, PAPSS2, PAQR9, PARP1, PARP2, PAX1, PAXIP1, PBK, PBLD, PCBD1, PCBP4, PCK1, PCLAF, PCM1, PCMT1, PCNA, PCSK2, PCSK4, PCTP, PCYOX1, PDCD2, PDE4DIP, PDLIM3, PDZK1, PECR, PEMT, PEPD, PES1, PEX1, PEX13, PEX3, PEX7, PFKFB1, PFKM, PGAM2, PGBD5, PGK1, PGLS, PGM1, PGPEP1, PGRMC1, PHF14, PHF3, PHGDH, PHKA1, PHKB, PHKG1, PHPT1, PIAS2, PIGF, PIGK, PIK3C2G, PIK3CA, PIPOX, PITPNM3, PKIA, PKLR, PKM, PLA2G12B, PLA2G4C, PLAAT1, PLEKHH1, PLEKHJ1, PLG, PLIN2, PLK1, PLK4, PLN, PLS1, PMF1, PMM2, PMS1, PNMA1, PNN, PNPLA2, PNPLA4, PNPO, POLA1, POLA2, POLD1, POLD2, POLE, POLE2, POLI, POLK, POLL, POLR1B, POLR1E, POLR2D, POLR2I, POLR2J, POLR2L, POLR3H, POLR3K, PON1, PON2, PON3, POP5, POP7, POPDC2, POPDC3, POR, POT1, PPA1, PPAN, PPARA, PPARGC1A, PPARGC1B, PPAT, PPIB, PPIC, PPID, PPIE, PPIG, PPIH, PPIL1, PPIL4, PPM1G, PPP1CA, PPP1R12A, PPP1R1A, PPP1R3A, PPP1R3B, PPP1R3C, PPP1R7, PPP1R8, PPP2R1A, PPP2R3A, PPP2R3B, PPP2R5D, PPP5C, PPTC7, PRAP1, PRDX4, PREP, PRIM1, PRKAA2, PRKAB2, PRKACA, PRKAG1, PRKDC, PRLR, PRMT1, PRMT3, PRMT5, PRMT7, PROC, PROS1, PROX1, PROZ, PRP4K, PRPF18, PRPF31, PRPF39, PRPS1, PRRX1, PRSS8, PRUNE1, PSAT1, PSD3, PSIP1, PSMA2, PSMA3, PSMA4, PSMA5, PSMA7, PSMB2, PSMB3, PSMB5, PSMB6, PSMB7, PSMC1, PSMC2, PSMC3, PSMC4, PSMC5, PSMC6, PSMD12, PSMD13, PSMD14, PSMD4, PSMD8, PSME1, PSME2, PSMG1, PSMG2, PSORS1C2, PTBP1, PTER, PTGR1, PTP4A1, PTP4A3, PTPA, PTPMT1, PTPN11, PTPN3, PUM3, PUS1, PUS3, PWP1, PWP2, PYGM, QPRT, QTRT1, QTRT2, RAB17, RAB21, RAB40B, RABGGTB, RACGAP1, RACK1, RAD1, RAD17, RAD23A, RAD50, RAD51, RAD51AP1, RAD51C, RAD54L, RAE1, RAMP1, RAN, RANBP1, RANBP2, RANBP6, RANGAP1, RARRES2, RASSF3, RB1CC1, RBFOX1, RBKS, RBM14, RBM19, RBM24, RBM28, RBP4, RCAN2, RCC1, RCC2, RCL1, RDX, RECQL, REPIN1, RETSAT, RFC2, RFC4, RGN, RGS3, RIF1, RIOK2, RIOX2, RMDN1, RNASE4, RNASEH2C, RNF115, RNF128, RNF6, ROCK1, ROCK2, RPA2, RPA3, RPE, RPL13A, RPL14, RPL17, RPL22, RPL23, RPL27, RPL28, RPL35, RPL3L, RPL7L1, RPP14, RPP30, RPP40, RPRD1A, RPS10, RPS19, RPS27L, RPS6KB1, RPS8, RRAD, RRAGD, RRM1, RRM2, RRM2B, RRP12, RRP15, RRP1B, RRS1, RSL1D1, RTKN, RTL8C, RTN2, RUVBL1, RUVBL2, RWDD3, RXRA, S100A1, SAA4, SAE1, SALL1, SAR1B, SC5D, SCAF11, SCARB1, SCFD1, SCG3, SCHIP1, SCN1B, SCOC, SCRN3, SDAD1, SDC2, SDC4, SDF2L1, SDS, SEH1L, SELENBP1, SELENOW, SEMA4G, SENP6, SENP8, SEPHS1, SEPHS2, SERBP1, SERPINA1, SERPINA10, SERPINA4, SERPINA5, SERPINA6, SERPINA7, SERPINC1, SERPIND1, SERPINF2, SET, SETDB2, SGCA, SGCB, SGCG, SGK2, SGTA, SH3BGR, SH3D19, SH3GL2, SHC1, SHCBP1, SHPRH, SIRT2, SKIC3, SKIC8, SKP2, SLBP, SLC10A1, SLC13A3, SLC17A1, SLC17A2, SLC17A3, SLC19A1, SLC19A2, SLC1A1, SLC20A2, SLC22A1, SLC22A17, SLC22A3, SLC22A7, SLC23A1, SLC23A3, SLC27A2, SLC27A5, SLC29A1, SLC2A2, SLC2A4, SLC2A4RG, SLC30A9, SLC31A1, SLC35A4, SLC35D2, SLC37A4, SLC38A3, SLC38A4, SLC39A11, SLC39A14, SLC39A4, SLC39A5, SLC3A1, SLC4A3, SLC4A4, SLC67A1, SLC6A12, SLC7A10, SLC7A9, SLF1, SLMAP, SLN, SMARCA5, SMARCD3, SMC2, SMN1, SMO, SMPD1, SMPDL3A, SMPX, SMS, SMYD2, SMYD5, SNAP25, SNAPC5, SNCB, SNRNP25, SNRPA, SNRPA1, SNRPD1, SNRPD3, SNRPE, SNRPG, SNTA1, SNTB1, SNU13, SNX4, SORBS1, SPAG5, SPAG7, SPC24, SPDL1, SPIN2B, SPINK1, SPP2, SQLE, SQSTM1, SRM, SRP72, SRPK3, SRPRB, SRR, SSB, SSPN, SSR3, SSRP1, ST3GAL3, ST8SIA5, STAG2, STARD10, STARD7, STBD1, STIP1, STMN1, STUB1, STXBP1, STXBP3, SULT2A1, SUV39H1, SUV39H2, SVIL, SYNCRIP, SYNGR2, SYNM, SYNPO2L, SYPL2, TACC2, TACC3, TAF1D, TAF5, TAF6L, TAF7, TAF9, TAGLN3, TARS1, TARS3, TAT, TATDN1, TAX1BP1, TBC1D4, TBL3, TCAP, TCEA2, TCEA3, TCEAL1, TCEAL2, TCERG1, TCF3, TCOF1, TCP1, TDO2, TDP1, TDRD3, TECRL, TFR2, TFRC, THAP1, THAP4, THOC1, THOP1, THUMPD1, THUMPD3, TIMELESS, TIPIN, TK1, TLE5, TLK1, TM4SF4, TM4SF5, TM7SF2, TM9SF1, TMED5, TMEM120A, TMEM126B, TMEM147, TMEM14A, TMEM209, TMEM38B, TMEM45B, TMEM47, TMEM9, TMEM97, TMF1, TMLHE, TMOD1, TMPO, TMPRSS2, TNFRSF12A, TNNC1, TNNC2, TNNI1, TNNT1, TNNT3, TNPO3, TOM1L1, TOP2B, TOPBP1, TOPORS, TP53, TPD52L1, TPI1, TPM1, TPM2, TPP2, TPX2, TRAPPC2L, TRAPPC4, TRDN, TRIB3, TRIM23, TRIM28, TRIM32, TRIM37, TRIM45, TRIM54, TRIM55, TRIM63, TRIM74, TRIP10, TRIP11, TRUB1, TSPAN12, TSR1, TTC1, TTC27, TTK, TTL, TTN, TTR, TUBA8, TUBG1, TXLNA, TXNDC5, TXNDC9, TXNL4A, TYMS, UBE2C, UBE2D1, UBE2D4, UBE2G1, UBE2L3, UBE2N, UBE2T, UBE2V2, UBE3A, UCHL1, UCHL3, UCHL5, UCK2, UCKL1, UFL1, UGDH, UGP2, UGT2A1, UGT2B11, UGT2B28, UGT2B7, UMPS, UNC13B, UNC45B, UNC5CL, UPB1, UQCR10, UROD, USO1, USP1, USP11, USP13, USP14, USP2, USP25, USP38, USP47, UTP15, UTP4, UTP6, UXT, VARS1, VARS2, VBP1, VEGFB, VIL1, VLDLR, VNN1, VPS13A, VPS18, VRK1, VRK2, VTN, VWA8, WBP4, WDHD1, WDR12, WDR18, WDR3, WDR36, WDR46, WDR5, WDR74, WDR77, WSB2, WWP1, XBP1, XIRP1, XPNPEP2, XPO4, XPO5, XRCC4, XRCC5, XRCC6, YARS1, YBX3, YEATS4, YIF1A, YRDC, YWHAG, ZBTB11, ZBTB47, ZC3H8, ZC3HC1, ZCCHC10, ZDHHC8, ZEB1, ZHX3, ZMPSTE24, ZNF106, ZNF146, ZNF148, ZNF180, ZNF184, ZNF25, ZNF268, ZNF277, ZNF302, ZNF32, ZNF593, ZNF638, ZNF654, ZNF658, ZWILCH, ZWINT, ZYX

Column: pone.0170458.s007.xlsx-Sheet1-S1_Table_Classification_of_human_genes_into_5_major_sub-cellular_compartments_using_GO_IDA_descriptors
Caption: of bona fide mitochondrial protein-encoding transcripts (MPETs) (Fig 1A). A total of 935 MPETs (**S1 Table**)  Classification of human genes into 5 major sub-cellular compartments using GO IDA descriptors.(XLSX)  Click here for additional data file
Genes (442): AADAC, ABCB6, ABCB9, ACER1, ACER3, ACO1, ACSL3, ACSL5, ADAM10, AGA, AGPAT3, AIFM3, ALDH3A1, ALG3, ALOX5AP, AMFR, ANKLE2, ANKRD13C, ANO7, ANP32A, ANPEP, ANXA7, APH1A, APOC1, ARB2A, ARL6IP5, ARSG, ASPH, ATL1, ATL2, ATL3, ATP10A, ATP10B, ATP10D, ATP11A, ATP11B, ATP11C, ATP1A3, ATP2A1, ATP2A2, ATP2A3, ATP8A1, ATP8B1, B3GALNT2, B3GALT5, BAX, BCAP31, BCL2, BNIP1, BNIP3L, BSCL2, C19orf12, CA4, CALCRL, CALR, CALU, CAMLG, CANX, CAPN2, CAV1, CAV3, CCDC3, CCDC88A, CD320, CDC50A, CERS1, CERS2, CFTR, CISD2, CLCC1, CLDN14, CLDN8, CLEC2D, CLGN, CLN3, CLN5, CLN6, CNIH4, COLGALT1, CPED1, CREB3, CREB3L2, CRTAP, CTDNEP1, CTSZ, CYB5R3, CYB5R4, CYP19A1, CYP51A1, DBI, DCSTAMP, DDOST, DDRGK1, DERL1, DERL2, DGAT2, DHCR24, DHCR7, DHRS1, DHRS9, DLG1, DNAJB11, DNAJB9, DNAJC10, DNASE1L1, DOLK, DPM1, DPM3, DSE, EBP, EBPL, ECPAS, EHD4, ELOVL1, ELOVL2, ELOVL3, ELOVL4, ELOVL5, ELOVL6, ELOVL7, EMC2, EMC6, EMD, EPHA5, ERGIC1, ERLEC1, ERLIN1, ERLIN2, ERN1, ERO1A, ERP44, ESYT1, ESYT2, ESYT3, EXT1, EXTL2, EXTL3, FAF2, FATE1, FDFT1, FGFR4, FKRP, FKTN, FN1, FOXRED2, GOLGB1, GOLT1B, GPAT3, GPC2, GPX7, GRM6, HADHB, HERPUD1, HLA-B, HM13, HMGCLL1, HMGCR, HPN, HSP90B1, HSPA5, HTT, ICMT, IER3IP1, IFIT2, IKBIP, INF2, INPP5K, INSIG1, IST1, ITGA8, JAGN1, KCNG3, KDELR1, KDSR, KLHL14, KLHL41, KPNB1, KTN1, LAMP5, LMAN1, LMAN2, LMAN2L, LNPK, LPCAT4, LRPAP1, LRRC59, LRRTM1, LSG1, LTC4S, MAL, MAMDC2, MAN1A1, MAN1B1, MAP2K2, MIA3, MLANA, MLC1, MMP27, MOGAT2, MPDU1, MR1, MRAP, MRAP2, MSRB3, MTDH, MYO5A, NAT8, NBEAL2, NDFIP2, NDUFB8, NECAB3, NPC1, NSDHL, NT5C3A, NUCB1, NUS1, OCA2, ORMDL1, ORMDL2, ORMDL3, OS9, OSBPL3, OSBPL6, OSBPL7, P3H1, P3H2, P4HA1, P4HA2, P4HB, PACS2, PANX1, PCSK9, PDCD6, PDIA3, PDIA6, PEX16, PEX3, PGAP3, PGRMC1, PGS1, PHTF2, PIEZO1, PIGA, PIGB, PIGG, PIGV, PIGY, PIGZ, PKD2, PLA2G2A, PMEL, POFUT1, POGLUT1, POMT1, PPIB, PRKCA, PRKCD, PRKCE, PRKCSH, PRKN, PROM1, PSEN1, PSEN2, PSENEN, PSMF1, PSMG1, PTGDS, PTGIS, PTN, PTPN1, PTPN2, PUM3, PXDN, RAB10, RAB18, RAB37, RAB3GAP1, RANGRF, RAP1GDS1, RCE1, RCN1, RCN2, REEP1, REEP4, RGMA, RHBDF1, RINT1, RNASET2, RNF103, RNF139, RPL10, RPN2, RRBP1, RSAD2, RTN1, RTN2, RTN3, RTN4, RTN4R, S100A7, SAMD8, SCD, SCN5A, SCYL1, SDR16C5, SEC22B, SEC31A, SEC61B, SELENOS, SEMA4F, SERPINA1, SERPINH1, SET, SGPL1, SGPP2, SLC16A11, SLC17A3, SLC26A11, SLC27A2, SLC27A4, SLC27A5, SLC30A1, SLC35G1, SLC35H1, SLC36A1, SLC39A14, SLC9A6, SMIM14, SNX10, SOAT1, SOAT2, SORL1, SPAST, SPCS1, SPCS3, SPINK5, SPPL2A, SPPL2B, SPPL2C, SPPL3, SRD5A3, SREBF1, SREBF2, SRI, SRP14, SRP19, SRP54, SRP68, SRP72, SSR1, STC2, STIM1, STIM2, STING1, STUB1, STX17, SULF1, SULF2, SURF4, SV2A, SVIP, SYVN1, TAFA1, TAS2R16, TBC1D20, TECR, TH, THY1, TLCD3B, TMC6, TMC8, TMED1, TMED10, TMED2, TMED3, TMED5, TMED7, TMED9, TMEM100, TMEM117, TMEM50A, TMEM67, TMEM97, TMEM98, TMPRSS3, TMTC2, TMX1, TOR1A, TOR1AIP2, TOR1B, TOR2A, TOR3A, TPD52, TPST2, TRIM13, TRPM4, TXNDC16, UBA1, UBAC2, UBIAD1, UBQLN1, UBXN4, UBXN8, UFL1, UGGT1, UGT1A1, UGT1A6, UGT1A8, UGT2B28, UNC93B1, USE1, USP19, VAPA, VAPB, VASH1, VCAM1, VCP, VKORC1L1, VMA21, VMP1, VRK2, VWF, WFS1, WHAMM, YIF1A, YIPF4, YIPF6, YKT6, YTHDC2, ZDHHC1, ZDHHC11, ZDHHC12, ZDHHC13, ZDHHC14, ZDHHC19, ZDHHC2, ZDHHC22, ZDHHC6, ZDHHC9, ZFYVE1, ZFYVE27, ZW10

Column: pone.0170458.s007.xlsx-Sheet1-Unnamed_1
Genes (453): AADAC, ABCB6, ABCB9, ACER1, ACER3, ACO1, ACSL3, ACSL5, ADAM10, AGA, AGPAT3, AIFM3, ALDH3A1, ALG3, ALOX5AP, AMFR, ANKLE2, ANKRD13C, ANO7, ANP32A, ANPEP, ANXA7, APH1A, APOC1, ARB2A, ARL6IP5, ARSG, ASPH, ATL1, ATL2, ATL3, ATP10A, ATP10B, ATP10D, ATP11A, ATP11B, ATP11C, ATP1A3, ATP2A1, ATP2A2, ATP2A3, ATP8A1, ATP8B1, B3GALNT2, B3GALT5, BAX, BCAP31, BCL2, BNIP1, BNIP3L, BSCL2, C19orf12, CA4, CALCRL, CALR, CALU, CAMLG, CANX, CAPN2, CAV1, CAV3, CCDC3, CCDC88A, CD320, CDC50A, CERS1, CERS2, CFTR, CISD2, CLCC1, CLDN14, CLDN8, CLEC2D, CLGN, CLN3, CLN5, CLN6, CLN8, CNIH4, COLGALT1, CPED1, CREB3, CREB3L2, CRTAP, CTDNEP1, CTSZ, CYB5R3, CYB5R4, CYP19A1, CYP51A1, DBI, DCSTAMP, DDOST, DDRGK1, DERL1, DERL2, DERL3, DGAT2, DHCR24, DHCR7, DHRS1, DHRS9, DLG1, DNAJB11, DNAJB9, DNAJC10, DNASE1L1, DOLK, DPM1, DPM3, DSE, EBP, EBPL, ECPAS, EHD4, ELOVL1, ELOVL2, ELOVL3, ELOVL4, ELOVL5, ELOVL6, ELOVL7, EMC2, EMC6, EMD, EPHA5, ERGIC1, ERLEC1, ERLIN1, ERLIN2, ERN1, ERO1A, ERP44, ESYT1, ESYT2, ESYT3, EXT1, EXTL2, EXTL3, FAF2, FATE1, FDFT1, FGFR4, FKRP, FKTN, FN1, FOXRED2, GOLGB1, GOLT1B, GPC2, GPX7, GRM6, HADHB, HERPUD1, HLA-A, HLA-B, HLA-C, HLA-F, HM13, HMGCLL1, HMGCR, HPN, HSP90B1, HSPA5, HTT, ICMT, IER3IP1, IFIT2, IFNGR2, IKBIP, INF2, INPP5K, INSIG1, IST1, ITGA8, JAGN1, KCNG3, KDELR1, KDSR, KLHL14, KLHL41, KPNB1, KTN1, LAMP5, LMAN1, LMAN2, LMAN2L, LNPK, LPCAT4, LRPAP1, LRRC59, LRRTM1, LSG1, LTC4S, MAL, MAMDC2, MAN1A1, MAN1B1, MAP2K2, MIA2, MIA3, MLANA, MLC1, MMP27, MOGAT2, MPDU1, MR1, MRAP, MRAP2, MSRB3, MTDH, MYO5A, NAT8, NBEAL2, NDFIP2, NDUFB8, NECAB3, NPC1, NSDHL, NT5C3A, NUCB1, NUS1, OCA2, ORMDL1, ORMDL2, ORMDL3, OS9, OSBPL3, OSBPL6, OSBPL7, P3H1, P3H2, P4HA1, P4HA2, P4HB, PACS2, PANX1, PCSK9, PDCD6, PDIA3, PDIA6, PEX16, PEX3, PGAP3, PGRMC1, PGS1, PHTF2, PIEZO1, PIGA, PIGB, PIGG, PIGV, PIGY, PIGZ, PKD2, PLA2G2A, PMEL, POFUT1, POGLUT1, POMT1, PPIB, PRKCA, PRKCD, PRKCE, PRKCSH, PRKN, PROM1, PRSS50, PSEN1, PSEN2, PSENEN, PSMF1, PSMG1, PTGDS, PTGIS, PTN, PTPN1, PTPN2, PUM3, PXDN, RAB10, RAB18, RAB37, RAB3GAP1, RANGRF, RAP1GDS1, RCE1, RCN1, RCN2, REEP1, REEP4, RGMA, RHBDF1, RINT1, RNASET2, RNF103, RNF139, RPL10, RPN2, RRBP1, RSAD2, RTN1, RTN2, RTN3, RTN4, RTN4R, S100A7, SAMD8, SCD, SCN5A, SCYL1, SDR16C5, SEC22B, SEC31A, SEC61B, SELENOS, SEMA4F, SERPINA1, SERPINH1, SET, SGPL1, SGPP2, SLC16A11, SLC17A3, SLC26A11, SLC27A2, SLC27A4, SLC27A5, SLC30A1, SLC35G1, SLC35H1, SLC36A1, SLC39A14, SLC9A6, SMIM14, SNX10, SOAT1, SOAT2, SORL1, SPAST, SPCS1, SPCS3, SPINK5, SPPL2A, SPPL2B, SPPL2C, SPPL3, SRD5A3, SREBF1, SREBF2, SRI, SRP14, SRP19, SRP54, SRP68, SRP72, SSR1, STC2, STIM1, STIM2, STING1, STUB1, STX17, SULF1, SULF2, SURF4, SV2A, SVIP, SYVN1, TAFA1, TAP1, TAP2, TAPBP, TAS2R16, TBC1D20, TECR, TH, THY1, TLCD3B, TMC6, TMC8, TMED1, TMED10, TMED2, TMED3, TMED5, TMED7, TMED9, TMEM100, TMEM117, TMEM50A, TMEM50B, TMEM67, TMEM97, TMEM98, TMPRSS3, TMTC2, TMX1, TOR1A, TOR1AIP2, TOR1B, TOR2A, TOR3A, TPD52, TPST2, TRIM13, TRPM4, TXNDC16, UBA1, UBAC2, UBIAD1, UBQLN1, UBXN4, UBXN8, UFL1, UGGT1, UGT1A1, UGT1A6, UGT1A8, UGT2B28, UNC93B1, USE1, USP19, VAPA, VAPB, VASH1, VCAM1, VCP, VKORC1L1, VMA21, VMP1, VRK2, VWF, WFS1, WHAMM, YIF1A, YIPF4, YIPF6, YKT6, YTHDC2, ZDHHC1, ZDHHC11, ZDHHC12, ZDHHC13, ZDHHC14, ZDHHC19, ZDHHC2, ZDHHC22, ZDHHC6, ZDHHC9, ZFYVE1, ZFYVE27, ZW10

Column: pone.0170458.s007.xlsx-Sheet1-Unnamed_2
Genes (497): ABCA7, ABCB6, ABCG1, ACBD3, ACER3, ACHE, ACO1, ACSL3, ADAM10, ADI1, AGRP, AKAP9, ANPEP, AP1AR, AP1G1, AP1G2, AP3B2, AP4M1, APC2, APH1A, APOB, APP, ARAP1, ARCN1, ARFGAP2, ARFGAP3, ARFGEF1, ARFGEF2, ARFIP1, ARFIP2, ARFRP1, ARHGAP21, ARID3A, ARL1, ARL3, ARPC2, ASCC3, ASH1L, ATG9A, ATP1A3, ATP2B3, ATP2C1, ATP6V0A1, ATP7A, ATP7B, ATP8A1, ATP8A2, ATP8B1, ATP8B2, ATP8B4, ATP9A, ATP9B, ATXN2, B3GALT5, B3GALT6, B3GAT3, B4GALT1, B4GALT3, B4GALT7, BACE1, BACE2, BCL9, BET1L, BHLHE40, BICD1, BICD2, BIRC6, BIRC7, BPNT2, BST2, BTN3A3, CA4, CABP1, CABP2, CABP7, CALN1, CAPN2, CARD19, CAV1, CBY1, CCDC88A, CCDC91, CCN2, CD44, CD79B, CDC42EP1, CDC6, CDK5RAP2, CEP57, CERT1, CHID1, CHST2, CHST4, CHST5, CLASP1, CLASP2, CLCN3, CLINT1, CLIP3, CLN3, CLN5, CLTCL1, CNKSR2, CNST, CNTNAP2, COG1, COG2, COG3, COG4, COG5, COG6, COG7, COPB1, COPE, CPE, CREB3, CRYZ, CSDE1, CSNK1D, CSPG5, CTLA4, CUL7, CXCL14, DAOA, DENND4B, DIPK2A, DLG1, DNM1L, DNM2, DPY30, DRAM2, DSE, DUSP10, DUSP26, DYM, DYNC2H1, E2F3, EAPP, EBAG9, ECPAS, ELAPOR1, ENPP7, ENTPD4, EPN2, ERGIC1, ERP44, ESCO2, ESD, EVI5, EXT1, FAM20B, FAM20C, FAM3C, FANCD2, FASN, FBXL14, FBXW8, FKRP, FKTN, FN1, FNDC3A, FURIN, GAK, GALNT1, GALNT2, GALNT3, GALNT4, GALNT6, GALT, GASK1B, GBF1, GCC1, GCC2, GCNT1, GGA2, GGA3, GLB1, GLG1, GLIPR2, GLIS3, GLYR1, GNAS, GNPTAB, GOLGA1, GOLGA2, GOLGA3, GOLGA4, GOLGA5, GOLGA7, GOLGB1, GOLIM4, GOLM1, GOLM2, GOLPH3, GOPC, GORAB, GORASP2, GOSR1, GPHRA, GPHRB, GPR143, GRHL1, GRM6, GSAP, GTPBP4, H1-0, HACE1, HAUS2, HDAC5, HEPACAM2, HID1, HIP1, HLA-B, HOOK3, HRAS, HSPA5, HTT, ICA1, ID1, IER3IP1, IGF2R, IL17RD, INPP5K, INPPL1, IPO5, IST1, ITM2B, ITM2C, KAT6A, KCNA5, KCNJ6, KCNS3, KDELR1, KDR, KLF5, KLHL12, KLHL20, KRT2, LAMP5, LAMTOR1, LAPTM4A, LARP7, LAX1, LDLR, LEPROT, LGR5, LIG1, LITAF, LMAN1, LMAN2, LMAN2L, LMTK2, LRP6, LYN, MACF1, MALL, MAML2, MAN1A1, MAN1A2, MANEA, MAPKAP1, MDFIC, MINK1, MLANA, MOB4, MPHOSPH9, MSH6, MTPAP, MYO18A, MYO1B, MYO6, MYOC, NAA60, NAT8, NDFIP2, NDRG2, NECAB3, NEDD4, NMNAT2, NMT2, NUCB1, OBSL1, OCRL, OPALIN, OPTN, OSBP, OSBPL9, P3H2, P4HB, PAQR3, PARM1, PARP10, PASK, PCSK7, PCSK9, PDIA6, PEX5, PFDN2, PHETA1, PHETA2, PHF7, PLAGL1, PLD1, PLEKHA3, PLEKHA8, PLK3, PLSCR1, PMEL, PMEPA1, POFUT2, POSTN, PPHLN1, PPT1, PRKD1, PRKN, PROM1, PSEN1, PSEN2, PSENEN, PSMB3, PTCH1, PTHLH, PTPN2, PWP1, QPCTL, QSOX1, RAB10, RAB11A, RAB13, RAB1B, RAB20, RAB21, RAB26, RAB27B, RAB30, RAB31, RAB33B, RAB37, RAB39B, RAB43, RAB6A, RAB7B, RABGAP1L, RAC1, RASSF9, RBFOX1, RER1, RFC1, RHBDD2, RHBDF1, RHO, RNF144A, RRAGA, RRAGB, RUBCN, RUVBL1, SACM1L, SART1, SCAMP1, SCAMP2, SCAMP5, SCFD1, SCOC, SCYL1, SCYL3, SDF4, SEC16A, SEC22B, SEC31A, SERPINA1, SERPINH1, SETDB1, SGMS1, SGMS2, SH3D19, SLC11A2, SLC1A5, SLC24A5, SLC26A11, SLC30A1, SLC30A5, SLC30A6, SLC30A7, SLC35A2, SLC35B4, SLC35G2, SLC35H1, SLC38A10, SLC39A14, SLC50A1, SLC9A7, SMO, SNAPIN, SNCB, SNX17, SNX9, SORL1, SORT1, SPG21, SPPL2A, SPPL2B, SPPL3, SPRY4, SRCAP, SRGN, STARD9, STEAP2, STRN3, STX10, STX17, STX5, STX6, SURF4, SYAP1, SYNE1, SYTL2, TACC2, TAF11, TAF7, TAS2R16, TBC1D20, TEAD1, TERF2, TFAP2A, TGFBI, TGM4, TGOLN2, TIPIN, TJAP1, TMBIM1, TMBIM4, TMC6, TMC8, TMED1, TMED10, TMED2, TMED3, TMED5, TMED7, TMED9, TMEM115, TMEM165, TMEM43, TMEM59, TMF1, TNFRSF1A, TNKS, TRIM23, TRIM5, TRIM68, TRIP11, TRPM4, TSC2, TTN, TXNDC8, UBAC1, UBIAD1, UNC13B, UNC45A, USO1, USP32, VAMP7, VAPB, VCAM1, VPS51, VRK1, VTI1A, VTI1B, WDR77, WHAMM, WIPI1, WWOX, XPA, XYLT1, YES1, YIF1A, YIPF3, YIPF4, YKT6, ZC3HAV1, ZDHHC12, ZDHHC13, ZDHHC15, ZDHHC17, ZDHHC18, ZDHHC2, ZDHHC21, ZDHHC22, ZDHHC3, ZDHHC4, ZDHHC7, ZDHHC8, ZDHHC9, ZFPL1, ZFYVE1, ZG16, ZNF622

Column: pone.0170458.s007.xlsx-Sheet1-Unnamed_3
Genes (505): ABCA7, ABCB6, ABCG1, ACBD3, ACER3, ACHE, ACO1, ACSL3, ADAM10, ADI1, AGRP, AKAP9, AKT3, ANPEP, AP1AR, AP1G1, AP1G2, AP3B2, AP4M1, APC2, APH1A, APOB, APP, ARAP1, ARCN1, ARFGAP2, ARFGAP3, ARFGEF1, ARFGEF2, ARFIP1, ARFIP2, ARFRP1, ARHGAP21, ARID3A, ARL1, ARL3, ARPC2, ASCC3, ASH1L, ATG9A, ATP1A3, ATP2B3, ATP2C1, ATP6V0A1, ATP7A, ATP7B, ATP8A1, ATP8A2, ATP8B1, ATP8B2, ATP8B4, ATP9A, ATP9B, ATXN2, B2M, B3GALT5, B3GALT6, B3GAT3, B4GALT1, B4GALT3, B4GALT7, BACE1, BACE2, BCL9, BET1L, BHLHE40, BICD1, BICD2, BIRC6, BIRC7, BPNT2, BST2, BTN3A3, CA4, CABP1, CABP2, CABP7, CALN1, CAPN2, CARD19, CAV1, CBY1, CCDC88A, CCDC91, CCN2, CD44, CD79B, CDC42EP1, CDC6, CDK5RAP2, CEP57, CERT1, CHID1, CHST2, CHST4, CHST5, CLASP1, CLASP2, CLCN3, CLINT1, CLIP3, CLN3, CLN5, CLN8, CLTCL1, CNKSR2, CNST, CNTNAP2, COG1, COG2, COG3, COG4, COG5, COG6, COG7, COPB1, COPE, CORO7, CPE, CREB3, CRYZ, CSDE1, CSNK1D, CSPG5, CTLA4, CUL7, CXCL14, DAOA, DENND4B, DIPK2A, DLG1, DNM1L, DNM2, DPY30, DRAM2, DSE, DUSP10, DUSP26, DYM, DYNC2H1, E2F3, EAPP, EBAG9, ECPAS, ELAPOR1, ENPP7, ENTPD4, EPN2, ERGIC1, ERP44, ESCO2, ESD, EVI5, EXT1, FAM20B, FAM20C, FAM3C, FANCD2, FASN, FBXL14, FBXW8, FKRP, FKTN, FN1, FNDC3A, FURIN, GAK, GALNT1, GALNT2, GALNT3, GALNT4, GALNT6, GALT, GASK1B, GBF1, GCC1, GCC2, GCNT1, GGA2, GGA3, GLB1, GLG1, GLIPR2, GLIS3, GLYR1, GNAS, GNPTAB, GOLGA1, GOLGA2, GOLGA3, GOLGA4, GOLGA5, GOLGA7, GOLGB1, GOLIM4, GOLM1, GOLM2, GOLPH3, GOPC, GORAB, GORASP2, GOSR1, GPHRA, GPHRB, GPR143, GRHL1, GRM6, GSAP, GTPBP4, H1-0, HACE1, HAUS2, HDAC5, HEPACAM2, HID1, HIP1, HLA-A, HLA-B, HLA-C, HOOK3, HRAS, HSPA5, HTT, ICA1, ID1, IER3IP1, IGF2R, IL17RD, INPP5K, INPPL1, IPO5, IST1, ITM2B, ITM2C, KAT6A, KCNA5, KCNJ6, KCNS3, KDELR1, KDR, KLF5, KLHL12, KLHL20, KRT2, LAMP5, LAMTOR1, LAPTM4A, LARP7, LAX1, LDLR, LEPROT, LGR5, LIG1, LITAF, LMAN1, LMAN2, LMAN2L, LMTK2, LRP6, LYN, MACF1, MALL, MAML2, MAN1A1, MAN1A2, MANEA, MAPKAP1, MDFIC, MINK1, MLANA, MOB4, MPHOSPH9, MSH6, MTPAP, MYO18A, MYO1B, MYO6, MYOC, NAA60, NAT8, NDFIP2, NDRG2, NECAB3, NEDD4, NMNAT2, NMT2, NUCB1, OBSL1, OCRL, OPALIN, OPTN, OSBP, OSBPL9, P3H2, P4HB, PAQR3, PARM1, PARP10, PASK, PCSK7, PCSK9, PDIA6, PDXDC1, PEX5, PFDN2, PHETA1, PHETA2, PHF7, PLAGL1, PLD1, PLEKHA3, PLEKHA8, PLK3, PLSCR1, PMEL, PMEPA1, POFUT2, POSTN, PPHLN1, PPT1, PRKD1, PRKN, PROM1, PSEN1, PSEN2, PSENEN, PSMB3, PTCH1, PTHLH, PTPN2, PWP1, QPCTL, QSOX1, RAB10, RAB11A, RAB13, RAB1B, RAB20, RAB21, RAB26, RAB27B, RAB30, RAB31, RAB33B, RAB37, RAB39B, RAB43, RAB6A, RAB7B, RABGAP1L, RAC1, RASSF9, RBFOX1, RER1, RFC1, RHBDD2, RHBDF1, RHO, RNF144A, RRAGA, RRAGB, RUBCN, RUVBL1, SACM1L, SART1, SCAMP1, SCAMP2, SCAMP5, SCFD1, SCOC, SCYL1, SCYL3, SDF4, SEC16A, SEC22B, SEC31A, SERPINA1, SERPINH1, SETDB1, SGMS1, SGMS2, SH3D19, SLC11A2, SLC1A5, SLC24A5, SLC26A11, SLC30A1, SLC30A5, SLC30A6, SLC30A7, SLC35A2, SLC35B4, SLC35G2, SLC35H1, SLC38A10, SLC39A14, SLC50A1, SLC9A7, SMO, SNAPIN, SNCB, SNX17, SNX9, SORL1, SORT1, SPG21, SPPL2A, SPPL2B, SPPL3, SPRY4, SRCAP, SRGN, STARD9, STEAP2, STRN3, STX10, STX17, STX5, STX6, SURF4, SYAP1, SYNE1, SYTL2, TACC2, TAF11, TAF7, TAPBP, TAS2R16, TBC1D20, TEAD1, TERF2, TFAP2A, TGFBI, TGM4, TGOLN2, TIPIN, TJAP1, TMBIM1, TMBIM4, TMC6, TMC8, TMED1, TMED10, TMED2, TMED3, TMED5, TMED7, TMED9, TMEM115, TMEM165, TMEM43, TMEM59, TMF1, TNFRSF1A, TNKS, TRIM23, TRIM5, TRIM68, TRIP11, TRPM4, TSC2, TTN, TXNDC8, UBAC1, UBIAD1, UNC13B, UNC45A, USO1, USP32, VAMP7, VAPB, VCAM1, VPS51, VRK1, VTI1A, VTI1B, WDR77, WHAMM, WIPI1, WWOX, XPA, XYLT1, YES1, YIF1A, YIPF3, YIPF4, YKT6, ZC3HAV1, ZDHHC12, ZDHHC13, ZDHHC15, ZDHHC17, ZDHHC18, ZDHHC2, ZDHHC21, ZDHHC22, ZDHHC3, ZDHHC4, ZDHHC7, ZDHHC8, ZDHHC9, ZFPL1, ZFYVE1, ZG16, ZNF622
